Source: Rummagene, which extracts columns of genes from supplementary tables. Genes are given as human symbols even where the study used another organism, and not in the table's order.

Genes (8): MMP14 HMGB1 STAT1 PHLPP1 MDK AR PPM1B NLRP3
Column: 12967_2023_Article_4540.nxml--Substrate
Caption: pathway and promotes the progression of pancreatic cancer [110]. In addition, DUBs such as USP1**3**  The mechanism of USP12 in different diseases and related pathwaysARMDKMMP14/PPM1BP38/JNKHMGB1p300mHTT

Paper: PMC10521459
